Paper: PMC11780320 (part 8 of 15)
Source: Rummagene, which extracts columns of genes from supplementary tables. Genes are given as human symbols even where the study used another organism, and not in the table's order.

Column: ALZ-21-e14375-s007.xlsx-Modules_AD-M4_Mitochondrial
Genes (392): AACS AARSD1 ABAT ABCA2 ABCA3 ABCA5 ABCB6 ABHD17C ACAD8 ACSL3 ACSL4 ACTB ACTR3B ADAM11 ADAR ADGRL2 AFG3L2 AGAP2 AGAP3 AGFG2 AHDC1 AK5 AKAP10 AKT1 ALG1 ALG2 ANKLE2 ANO3 AP2A1 APOL2 ARFGEF2 ARHGEF4 ARL15 ARVCF ASNS ASPHD2 ATAD3A ATP13A1 ATP13A2 ATP5F1C B4GALNT1 BAIAP2 BAIAP3 BBLN BCKDK BEGAIN BIRC6 BRINP1 BRINP2 C1QL3 C9orf72 CACNB4 CAD CCDC136 CCDC177 CDH13 CENPV CHCHD3 CLCN3 CLCN6 CLPTM1 CLTC CNNM1 CNRIP1 COA3 COMTD1 COPA COPB1 CORO2B COX15 CPEB4 CPSF1 CPT1A CRAT CS CSNK2A1 CSNK2B CTNND1 CYC1 CYLD DCAF7 DCAKD DCHS1 DCLK1 DGKG DGKQ DHX9 DLAT DLGAP2 DLGAP3 DMWD DNAJB2 DNAJC30 DNM3 DPM3 DPP6 DPP8 DTNA DUSP23 DYNC2H1 DZIP3 EDC4 EEF1D EEFSEC ELP3 EMC10 EMC2 EMC8 ENDOG ETNPPL EVI5L FAAH FAHD1 FAM162A FAM171A2 FAM234B FAM76A FAM81A FARSB FBLL1 FBLN7 FBXO41 FHIP1B FHIP2A FOXRED1 FRMD4A GABRA1 GADD45GIP1 GAK GALNT17 GBF1 GCN1 GDAP1 GET1 GET3 GFM2 GFOD1 GFRA2 GGT7 GHITM GNA12 GNL1 GOT2 GPHN GPHRA GPSM1 GRAMD1A GRIN2B GSTM5 GUCY1A2 HACE1 HACL1 HAPLN1 HCN4 HDAC5 HECTD4 HLA-A HNRNPH2 HTR1B HTRA2 HYCC2 IGSF9B IMMT INA INF2 IPO9 KANK3 KCNA4 KCNJ6 KCTD8 KNDC1 KRT10 LACTB LCLAT1 LLGL1 LMBRD2 LMTK3 LONP1 LONP2 LPIN2 LRATD2 LRSAM1 MAGED2 MAP2K7 MAP6D1 MAST3 MBOAT7 MDN1 MECP2 METAP1 METTL5 MFN2 MGST2 MICU3 MIGA1 MIPEP MLF2 MMS19 MRGPRF MROH1 MRPL24 MRPL43 MRPS14 MRPS18A MRPS22 MRPS24 MRPS30 MRPS34 MRPS5 MRPS6 MSH6 MT-CO3 MTCL3 MTFR1L MTMR3 MTX1 MUL1 MYBBP1A NBAS NCLN NDUFA12 NDUFA13 NDUFB10 NDUFB7 NDUFS1 NDUFS3 NGEF NLGN2 NPDC1 NPTX2 NSMF NUP93 OCIAD1 OCRL OGDH OGT OLFM3 PCSK1 PDE1B PDXK PENK PGAP1 PGBD5 PGRMC1 PHB2 PHF24 PHYHIP PI4KA PIGX PIP5K1C PITPNM3 PJA2 PLCD1 PNKD PNMA8A PNPLA8 POLR2I PPFIA3 PPP1R9B PPP6R2 PRKCG PRKN PRKRA PRNP PSD PTCD1 PTCD3 PTDSS1 PTDSS2 PTEN PTPN9 PTPRN PTPRN2 PURG QRSL1 RASGRF2 RASGRP2 RBM14 RBM22 RHOT2 RIMBP2 RIMS1 RINT1 RIPOR1 RNF141 RPL10 RPL12 RPL24 RPL30 RPN2 RPS17 RPS6KC1 RTN4IP1 RUSF1 SARDH SCAMP5 SCN2B SCN3B SCN8A SEC23A SEC23IP SEC31A SELENOS SERINC1 SFXN3 SFXN5 SHANK1 SHANK3 SLC12A9 SLC17A7 SLC2A13 SLC2A3 SLC2A6 SLC30A3 SLC4A10 SLC4A4 SLC66A2 SLC6A17 SLC8A2 SMG1 SMPD3 SNAP47 SNX13 SNX14 SNX7 SPIRE2 STAT6 STK11IP STMN3 STS STT3B SUN1 SYN2 SYP SYT12 SYT13 SYVN1 SZT2 TAP1 TAP2 TARS2 TBC1D10B TBC1D22B TBC1D23 TBCD TBCEL TEX264 TGFBRAP1 TICAM2 TIMM29 TIMM44 TM9SF2 TM9SF4 TMED10 TMEM109 TMEM132B TMEM205 TMEM222 TMEM43 TMEM63C TMEM94 TMPPE TMT1B TOMM5 TOR1A TPGS1 TRAP1 TRIM3 TRIM32 TSC2 TSFM TSPAN7 TTC7B TTPAL TUBB4A TUFM TXNRD2 UCHL5 UNK UQCC4 USP11 USP32 VAMP2 VAMP4 VPS18 VPS4A VPS53 WDFY1 WDR13 WDTC1 ZNFX1 ZSCAN18

Column: ALZ-21-e14375-s007.xlsx-Modules_AD-M5_Synapse_Mitochondrial
Genes (87): ADPRS ARFIP1 ATPAF1 BRI3BP CA11 CBR3 CCM2 CDK16 CHP1 CNST COQ7 CRNKL1 CYP46A1 DAP3 DAPK3 DDX17 DECR2 DENND11 DNM1 EIF3E ERGIC1 ERLIN1 ETFRF1 FCN3 GATD1 GLRX5 GRIK2 HS6ST3 KAT8 KLC1 LARS2 LINGO2 LMTK1 MAL2 MINPP1 MT-CO2 NARS1 NAXE NDUFA11 NDUFA2 NDUFS2 NIBAN2 NLRX1 NMRAL1 NUP85 PANK1 PANX1 PHAF1 PNKD RAB27B RAB9B RAP1GAP RELL1 RIN1 RPL15 RPS13 RPS9 RTRAF SCOC SELENOM SFPQ SLC1A1 SLC22A17 SLC25A11 SLC25A12 SLC25A22 SLIRP SSR4 STX16 SYNGR1 SYNGR3 TCP11L1 TMEM160 TMEM231 TOMM22 TPRG1L TRIQK TRMT112 TUBA4A TUBA4B TUBB2A TUBB8 TUSC2 UCHL3 VDAC2 VMA21 WASF2

Column: ALZ-21-e14375-s007.xlsx-Modules_AD-M6_Immune_Response_Metabolism
Genes (465): AASDHPPT ABCB8 ABHD10 ABI3 ACACA ACADS ACADVL ACOT9 ACTL6A ACTR1A ACY3 ACYP2 ADCYAP1 ADGRA1 ADH1B ADISSP ADSS1 ADSS2 AGA AHCTF1 AK3 AKR7A3 ALAD ALDH1B1 AMDHD2 AMER2 ANKRD29 ANXA5 AP1G1 AP2M1 APCS APEH APOBR APOE ARAP1 ARHGEF37 ARL2 ARL6IP1 ARRDC1 ARSA ASDURF ASPA ATG4B ATG7 ATIC ATP5IF1 ATP6V1C1 ATP6V1D AUH BAD BBOX1 BCAT1 BCKDHB BCL2L1 BLMH BLOC1S1 BOLA2 BPGM BPHL BPNT2 BRK1 BTD C1QA C2 C2CD4C C8orf82 CAND1 CAPN7 CAPS CAPZB CARS2 CBL CCDC50 CD109 CD200 CD99 CDK17 CDR2L CFAP20 CFAP298 CIB1 CLIP2 CNDP1 CNOT1 CNTN2 COA4 COBLL1 COL18A1 COMMD9 COPS4 COPS7A COPZ1 COX5A CPM CPPED1 CPSF2 CRIM1 CRK CRKL CRLF3 CRMP1 CRTAC1 CRYGD CSK CSTF2T CTBP1 CTSA CTSB CTSC CTSS CUL5 CUTA CYB5R1 CYCS CYFIP1 CYTH2 DAD1 DAZAP1 DBR1 DCLK1 DDAH2 DDI2 DDX28 DGUOK DHTKD1 DNAAF10 DNAJC13 DNLZ DNPEP DNPH1 DPF2 DPP3 DTD2 EEF1D EFHD2 EHD3 EIF2B1 EIF2S3 EIF3G EIF3I ELP5 EMILIN1 EML4 ENG EPDR1 ERO1A EXOC3 FABP7 FAF2 FAM177A1 FBXL18 FBXO7 FBXW9 FDPS FGF1 FGFR2 FKBP15 FRRS1L FTL FXYD6 G6PD GAA GALM GALNS GALT GAPDH GART GATAD2B GCA GDE1 GDPGP1 GIGYF2 GIMAP4 GLRX GNAI1 GNAO1 GNB2 GNG4 GNS GOLGA1 GPAT4 GPATCH8 GRIP1 GSS GSTT2 GUSB HABP4 HAPLN2 HARS1 HBD HBG1 HDAC11 HDAC2 HDDC3 HDHD2 HDHD3 HEBP2 HEXB HIF1AN HINT1 HINT2 HINT3 HMGA1 HNRNPM HPRT1 HPX HSCB HSD17B10 HSDL2 HYI IGSF8 INPP1 INPP4B IRS2 ISOC1 ISOC2 ITFG1 ITIH2 JOSD2 KBTBD11 KCNAB2 KDM8 KHK KIAA1549 KLC4 KPNB1 LACTB2 LAMTOR3 LANCL1 LCMT1 LGALS3 LMAN2 LRRC20 LRRC57 LSM3 LSM6 LYRM1 LYRM4 MAN2B1 MAN2B2 MAN2C1 MAP1LC3A MAP1LC3B MAPK15 MARS2 MAT2B MBLAC1 MCEE MCRIP1 MDH2 MDP1 ME2 MESD MICALL1 MIF MOCS1 MOG MON1B MRPL38 MTARC1 MTCH1 MTPAP MTREX NADSYN1 NAGK NAPRT NAXD NCALD NCAM1 NCAN NCKAP1L NECAB1 NECTIN2 NHERF1 NICOL1 NIPSNAP3B NIT1 NME1 NOTCH1 NPC2 NPEPPS NRDC NRIP2 NT5C NTMT1 NUBP1 NUDT12 NUDT16L1 NUDT6 NUP43 OARD1 OAT OLFM2 OMG OSGEP OSTF1 OTUB1 PAFAH1B2 PAFAH1B3 PAIP1 PANK4 PAXX PCBD1 PCBP1 PCMT1 PCYT1A PDGFRB PDPR PDXP PEF1 PEG3 PEX12 PGLS PGM2L1 PHKG1 PHLDA3 PHYHD1 PHYKPL PITHD1 PKLR PKM PLAAT3 PLCXD3 PLEKHB1 PLIN3 PLPBP PLTP PLXND1 POLR1C PPIA PPM1A PPM1B PPP1R14A PPP2R5A PPP3CB PRDX2 PRDX3 PRMT2 PRODH PRP4K PRPH PRPSAP1 PSAP PSIP1 PSMA5 PSMB2 PSMB3 PSMB4 PSMB6 PSMB9 PTPMT1 PTPRA QNG1 RAB11A RAB14 RAB4B RABGGTB RAC1 RAP1A RBM26 RBM3 RBM8A RBP1 RCAN2 RGN RLBP1 RNASET2 RNH1 RPE RPL19 RPL38 RPS16 RPS19 RPS20 RSU1 RTN4RL2 SACM1L SAR1B SARM1 SARS2 SAT2 SCCPDH SELENOO SELENOP SELENOW SENP8 SEPHS1 SERPINA6 SET SFN SGSM1 SH3PXD2B SHPK SKIC3 SLC25A40 SLC38A10 SLC6A8 SLC7A5 SLITRK3 SMARCC2 SMC1A SMIM12 SMPD1 SMU1 SNU13 SNX12 SOD3 SPA17 SPTAN1 SPTBN1 SRC SRI SRM SRSF4 SRXN1 STAMBPL1 STARD3NL SUOX SYAP1 SYT17 TATDN3 TBC1D12 TBCB TCF25 TCIRG1 TESC TIMM13 TMEM132E TMEM266 TNC TNK2 TNPO2 TP53I3 TRAPPC3 TRNT1 TSN TTC9 TXNDC12 TXNL1 TXNL4A TYMP UAP1L1 UBA3 UBE2A UBE2B UBE2D2 UBE2D3 UBE2N UBE2V1 UBE4B UBL4A UBTD2 UFC1 USP9X VASP VIPAS39 VPS52 VTI1B WDR37 WDR54 XPOT XYLB YOD1 ZFYVE21 ZYG11B

Column: ALZ-21-e14375-s007.xlsx-Modules_AD-M7_Unknown
Genes (687): AARS2 ABCB1 ABCB7 ABCE1 ABHD16A ABI2 ACAA1 ACAN ACAP2 ACO1 ACOT1 ACOT7 ACOX3 ACP2 ACSBG1 ACSF3 ACSS1 ACSS2 ACSS3 ACTR3 ADK ADPGK AGL AGTPBP1 AJM1 AK4 AKR1C3 AKT1S1 ALDH4A1 AMFR AMPD2 ANAPC5 ANAPC7 ANKS1A ANXA11 ANXA7 AP1S1 AP2S1 AP3B2 AP3M1 AP3M2 APBA1 APPL1 AQR ARF3 ARHGAP1 ARHGAP23 ARHGAP32 ARHGEF10L ARHGEF2 ARL6IP5 ARPC1A ARPC4 ARSB ASAP1 ASMTL ASPSCR1 ATP12A ATP6V1A ATP6V1B2 ATP6V1F ATP6V1H ATXN10 B4GAT1 BAX BCKDHA BCS1L BLOC1S3 BMPR2 BOLA1 BORCS5 BRAF BRSK2 BSCL2 C11orf68 C4BPA C8A CA5B CA8 CABP1 CACHD1 CACNB3 CADM2 CADM4 CAND2 CAPN1 CAPZA1 CAPZA2 CARMIL2 CASTOR2 CC2D1A CCDC22 CCDC51 CCN2 CCNK CCS CCT3 CD59 CDC42EP1 CDH4 CELSR2 CEP41 CERS2 CHCHD7 CHDH CHKA CHMP5 CHRM4 CIAPIN1 CKMT2 CLASP2 CLDN5 CLIP3 CLPP CMC2 CNTFR CNTN1 CNTN5 CNTNAP5 COASY COMT COPB2 COPS6 COPS8 COQ10A CORO1A COX6B1 COX8A CPN2 CPNE4 CPNE6 CPNE8 CPT1C CPT2 CROCC CRYM CRYZ CRYZL1 CSNK1A1 CSPG4 CTBP2 CTBS CTPS1 CTR9 CUL4A CUL4B CUTC CWC15 D2HGDH DAG1 DAGLA DAGLB DCC DCTN4 DCXR DENND3 DENND4B DENND5B DERA DGKB DHX15 DIAPH2 DIP2C DKK3 DLG3 DNAJC16 DOCK4 DOHH DPH2 DPP7 DPYSL4 DPYSL5 DRG2 DUT DYNC1H1 ECH1 ECI1 EDIL3 EFNB3 EHD1 EHD2 EIF2AK2 EIF2S1 EIF4A2 EIF6 ELAC2 ELAVL1 ELAVL4 ELP6 EMC7 EML2 EML5 ENO2 ENTPD3 EPHB2 EPHB6 EPHX2 EPM2A EPM2AIP1 ERBB3 ERG28 ERP44 ETFDH EXD2 EXOC8 EXOSC2 F2 FAHD2A FAM241B FAM50A FAM8A1 FASN FBLN1 FBLN2 FBLN5 FBXO22 FBXO3 FCGR1A FH FHIT FLRT2 FN3KRP FOCAD FRY FSCN1 FSD1 FUBP3 FUCA1 FUT8 GAD2 GALE GALK2 GAMT GARNL3 GAS2L1 GBA1 GBA2 GBE1 GCHFR GET4 GGT5 GIPC1 GLB1 GLDC GMPPA GMPPB GMPS GNA13 GNAI2 GNAI3 GNG7 GNPTG GOLGA7 GOT1 GPC6 GPCPD1 GPKOW GPR162 GPT GPT2 GPX1 GRHPR GRM3 GSKIP GSN GSPT2 GSTM2 GSTT1 GSTZ1 GTF2B GTF2F2 GTF2I GTPBP1 GUCY1B1 GYS1 H3-3A HACD3 HACL2 HAPLN3 HAPLN4 HDHD5 HHATL HIVEP2 HLA-C HNRNPC HNRNPF HSPA6 HSPG2 HUWE1 IBA57 ICAM5 IDH2 IDH3G IFIT1 IFT25 IGFBP5 IL16 ILF2 INPP4A IPO13 IPO5 IPO7 ISLR2 ITGAM ITPK1 IVD KATNB1 KHSRP KIAA1191 KIF21B KIFC2 KIRREL3 KLC1 KLHL22 KLHL26 KRT1 KRT5 KRT9 KSR2 LAGE3 LAMA5 LAMTOR5 LANCL3 LBR LGALS1 LGALS3BP LGALSL LGI3 LGI4 LIME1 LINGO1 LOC102724023 LPCAT2 LRFN2 LRG1 LRRC40 LRRC7 LRRC8A LRRC8B LRRC8D LTAP1 LYZ MAN2A2 MANBA MAP1S MAP3K10 MAP7 MAPK11 MAPK3 MAPK7 MARCHF5 MB21D2 MBD3 MBLAC2 MCAT MCCC2 ME1 ME3 MECR MEN1 MGLL MGST3 MICAL1 MINDY1 MINK1 MLF1 MLST8 MMAB MOB4 MPO MRI1 MRPL14 MRPL18 MRPL19 MRPL22 MRPL53 MRS2 MRTO4 MSRA MTMR2 MTMR9 MTSS2 MTX2 MVD MYG1 MYL9 NBEA NCKIPSD NCOA5 NCSTN NDRG2 NDRG4 NDUFAF3 NDUFAF5 NDUFAF7 NDUFS7 NECAB2 NECAP2 NHP2 NOL3 NOP16 NPC1 NPTX1 NPTXR NRBF2 NRXN2 NSF NSFL1C NT5C2 NT5C3A NUDT1 NUDT2 NUDT3 NUDT4 NUMBL NUP188 NUP205 NUP210 NUP54 NXF1 NYAP2 OAS3 OPA1 OPLAH OSBP OXR1 PAAF1 PACSIN1 PAM PANK2 PAWR PBLD PBXIP1 PC PCSK1N PDIA6 PDK1 PELP1 PEPD PEX1 PFAS PFDN4 PFKP PGAM1 PGP PGRMC2 PHACTR1 PHACTR4 PI4K2A PIGK PIGS PIGU PIK3R2 PITPNA PJA1 PLAUR PLBD2 PLCB3 PLCD3 PLCG2 PLPPR3 PLPPR4 PLXNA2 PLXNB1 PLXNB3 PLXNC1 PMVK PNCK PNMA1 PNP PODXL POGLUT3 POLR2G PPIL1 PPM1H PPOX PPP1CB PPP1R1B PPP1R21 PPP1R3E PPP1R7 PPP4C PPP5C PRAG1 PRKAG1 PRKAR2A PRKAR2B PRKG1 PRPSAP2 PRR36 PRX PSMA1 PSMB1 PSMB10 PSMB5 PSMD12 PSMD2 PSMD4 PSMD8 PTBP1 PTGR2 PTK2 PTP4A2 PTPRF PYCARD PYGB PYGM RAB15 RAB1B RAB2B RABEP2 RABEPK RABGGTA RANBP6 RASA4 RBM10 RBM12 RBSN RBX1 RECK RELA RELCH RFK RFTN2 RGMA RHOA RHOG RIC8A RMC1 RNF123 RPL11 RPL14 RPL23A RPL31 RPL7A RPL8 RPP30 RPS2 RPS25 RPS3 RPS4X RPSA RRAS RTN4R RUFY3 SAA1 SAMD14 SCAMP2 SCAMP3 SCFD1 SCLY SCRN2 SCYL2 SDHB SEC22B SEC23B SEC24B SEC24D SELENOH SEPTIN9 SETD3 SF3B1 SF3B3 SF3B6 SFT2D2 SGCE SGPP1 SGSM2 SH3BGRL3 SHMT2 SIGMAR1 SIRAL1 SIRT2 SIRT3 SKIC2 SLC23A2 SLC25A13 SLC25A25 SLC32A1 SLC44A2 SMAD4 SMG9 SMYD5 SND1 SNRPD3 SNRPF SNTB2 SNX17 SNX2 SNX27 SPEG SPG21 SPON1 SPRYD7 SPTBN2 SPTBN4 SRSF2 SSBP1 ST8SIA3 STAC2 STRADA STRN SUMO1 SYBU SYNGAP1 SYNGR2 SYNPO SYT6 TAF15 TAF6 TAGLN3 TANGO2 TARS3 TBC1D13 TBC1D22A TBC1D5 TBC1D7 TBCC TCAF1 TECPR2 THBS4 THEM6 THOP1 TIAM1 TINAGL1 TJP1 TLNRD1 TMED9 TMEM132A TMEM163 TMEM175 TMEM258 TMEM63A TMEM65 TNPO3 TOLLIP TOM1L1 TOR1AIP1 TPP1 TPP2 TRA2A TRA2B TRAF2 TRAPPC8 TRPV2 TSC22D4 TSPYL1 TTLL12 TTYH2 TUBB1 TUBGCP3 UBA1 UBE3A UBE3C UBQLN1 UBQLN2 UFD1 UFSP2 ULK3 UQCRC1 UQCRC2 USO1 USP39 USP7 VARS1 VAT1L VMA22 VPS26C VTA1 VWA5A VWA7 WASHC4 WASHC5 WASL WDR17 WDR45 WDR77 WDR81 WFS1 WIPF2 WRNIP1 WWC3 XPNPEP3 XPO4 XRCC1 ZER1 ZFYVE26

Column: ALZ-21-e14375-s007.xlsx-Modules_AD-M8_RNA_splicing
Genes (323): ABCF1 ACBD7 ADAM17 ADCY8 ADCYAP1R1 ADD3 ADNP AFF4 AIDA AIMP1 AKAP13 AMOT AP1B1 APPL2 ARHGAP5 ARID2 AS3MT ASH2L ATE1 ATL3 ATN1 ATP11A ATP1B3 ATRX ATXN2 BAG5 BBS4 BCL2L2 BCLAF1 BLVRB BOD1L1 BPTF BRAP BRD2 BRD4 BRD8 BRIX1 BSG C18orf32 C2orf69 C7orf25 CALR CAVIN2 CCAR2 CCDC28A CCP110 CD81 CDC40 CDC42EP4 CDC42SE2 CDC5L CDC73 CERK CFAP36 CGGBP1 CGNL1 CHD4 CHMP4B CHMP6 CLMN CLTB CLU COLEC12 COLGALT2 CPSF3 CPVL CRYBG3 CTPS2 CTTNBP2NL CWC27 DDX21 DDX24 DENND4A DENND5A DHRS4 DHX16 DHX38 DLG5 DMD DNER DPCD EIF4G1 EIF5A2 ELAC1 EPRS1 ERBB4 ERBIN ERLIN2 EWSR1 F10 FAM13A FAM234A FAS FGFR3 FKBPL FLAD1 FLII FLVCR1 FNDC3A FYCO1 GAREM1 GAS6 GCLM GEMIN5 GJA1 GOLGA3 GOLGA4 GOLM1 GPATCH11 GPC4 GPS2 GYPC H1-0 H2AX HCN3 HDAC6 HLTF HNRNPU HPF1 HTATSF1 HVCN1 IDNK IFI16 IFI27L2 IFT140 IFT27 IFT81 ILK ISYNA1 ITCH ITGA1 ITGA3 ITGA6 ITGB1 ITPKB IWS1 JAM2 JAM3 JOSD1 JUNB KANK1 KANK2 KMT2A LAMB2 LAMP1 LARP7 LCP1 LIMA1 LMBRD1 LRRFIP1 MACROH2A2 MAGOH MAP2K6 MAP4K4 MARCKS MARCKSL1 MEGF9 MFAP1 MGMT MGST1 MICALL2 MMP9 MOB3A MRE11 MTDH MYDGF MYH9 NADK2 NAP1L5 NAV3 NBN NCOR2 NEK9 NF2 NOAZFP NOLC1 NOSTRIN NQO1 NRCAM NUCB2 NUP62 OPALIN OSBPL2 OTUD6B OXNAD1 PAG1 PAIP2 PALM PALS1 PARD3 PAXBP1 PBRM1 PCF11 PDIA3 PDLIM1 PEAK1 PEX19 PHF14 PHIP PIEZO1 PLA2G12A PLEKHA2 PLEKHO2 PLRG1 PNISR PNKP PNN POLR2A POLR2K POP1 POTEI POTEJ PPFIA1 PPIE PPIG PPM1G PPP1R8 PPP4R2 PPP4R3A PPP6R1 PRKCA PRPF38B PSMC4 PSMD6 PTPN13 PTPRJ PTRHD1 RAB23 RAB34 RAB5C RAC3 RAD50 RALB RARS1 RASA3 RAVER1 RBBP6 RBM25 RBM28 RBM5 RENBP REPIN1 RFC1 RGMB ROMO1 RPL18 RPS6KA1 RPS6KB1 RSF1 RSL1D1 RSRC2 RTF1 SART1 SBF2 SDC3 SDK2 SLC13A3 SLC15A2 SLC16A1 SLC20A2 SLC29A2 SLC43A3 SLK SMC2 SNX9 SON SPART SPCS1 SPR SRPK1 SRRM1 SRSF6 SSH3 SSR3 STARD7 STAT3 STK4 STX4 STXBP3 SUB1 SUCLG2 SUMO3 SUPT6H SYK SYNM SYTL4 TAOK3 TCEAL1 TCEAL2 TCEAL3 TDRD7 TERF2IP THOC3 THRAP3 THTPA TLN2 TMF1 TMOD1 TMOD2 TP53BP1 TP53BP2 TRIM47 TRMT5 TSG101 TSPAN5 TSPYL4 TTC5 U2SURP UACA UBAP1 UBE2J1 UBXN2B UBXN4 UPF2 UROD VAMP8 VAPA WAPL WDR48 WDR70 XPC ZC3H18 ZNF638

Column: ALZ-21-e14375-s007.xlsx-Modules_AD-M9_Cytoskeleton
Genes (508): AAMP AARS1 AASS ABHD14B ACTN2 ADIRF ADRM1 AGT AHNAK AHSG AK1 AKAP12 AKAP6 AKT3 ALB ALCAM ANKRD13A ANP32A ANXA1 APLP1 APOD ARHGDIB ARID4B ARPC1B ARPIN ASS1 AVEN AZGP1 BAG3 BCAS1 BICD2 BLOC1S5 BMP2K BORCS7 BRD3 BROX BST2 BZW1 BZW2 C19orf53 C1S C1orf52 C3 C4A C4BPB C8B C9 C9orf78 CALCOCO2 CAPG CBX1 CBX3 CBX5 CCAR1 CCDC12 CCDC43 CCDC9 CCDC91 CD2AP CD2BP2 CD46 CD53 CDA CDC37 CDC37L1 CDC42 CDH11 CDKN2AIP CDS1 CFDP1 CFH CFI CFL1 CHMP4A CHTOP CLIC1 CLIP1 CLIP2 CLIP4 CLTA CNOT3 COMMD3 COMMD6 COPRS COPS3 CORO1C CP CPOX CPS1 CPSF6 CPSF7 CRACD CRIP2 CROT CSAD CSRP1 CSRP2 CSRP3 CSTA CTH CTNNA1 CTTN CZIB DAP DARS1 DDX18 DDX23 DDX39B DEK DENR DIABLO DIDO1 DNAJC17 DNAJC2 DNAJC7 DNAJC8 DNAL1 DNM1 DOCK9 DPH5 DRAP1 DST DSTN DUSP14 DYNC1LI2 DYNLRB1 DYNLT1 EDNRB EEA1 EEF2 EFEMP1 EIF1AD EIF2S2 EIF3H EIF3J EIF4B EIF5B ELOF1 ENO1 ENY2 EPB41L2 EPB41L3 EPS15 ERO1B EXOSC10 EZR F9 FABP3 FAM114A1 FAM120A FAM169A FBP1 FKBP3 FKBP5 FRG1 FUS GATM GBP1 GBP2 GC GCFC2 GCSH GFPT1 GLRX3 GLUD1 GMDS GMFB GMFG GMPR GNG11 GRK5 GSN GSTCD GTF2F1 H6PD HAAO HCFC1 HCLS1 HDAC1 HDGF HIBCH HID1 HIRIP3 HMGB2 HMGCL HMGN1 HMGN2 HMGN3 HMGN4 HMGN5 HMOX1 HNRNPAB HNRNPDL HOPX HSP90B1 HSPA1A HSPA4L HSPB8 HSPE1 HTR1A IDE IFIT3 IGFBP7 IK IL18 IL6ST ILF3 ILKAP IMPA1 IRF2BP2 ITGA2 ITGB3 IVNS1ABP JPT1 KAZN KDM1A KHDRBS1 KIAA1143 KIF5B KIF5C KLKB1 KNG1 KPNA2 KTN1 LARP1 LASP1 LDB3 LMCD1 LMNB1 LRP2 LRRC47 LRRTM1 LXN LYPLA1 MAN2A1 MAP1A MAP1B MAP4K4 MAP4K5 MAPDA MAPKAPK2 MATN2 MDC1 MED1 MED22 METAP2 METTL3 MIER1 MINDY3 MNDA MOCS2 MSL1 MSN MTPN MTR MTSS1 MTUS1 N4BP1 NACAD NAGLU NAP1L1 NASP NDUFA9 NDUFV1 NEBL NEDD8 NEMF NFIC NGFR NID2 NMI NMT1 NOL7 NOPCHAP1 NPM1 NUB1 NUCKS1 NUCLEOLIN NUDC NUDCD1 NUDCD2 NUFIP2 NUP153 NUP214 NUP50 ORM1 P2RX7 P2RY12 P4HB PA2G4 PABPC1 PAIP2B PAK1IP1 PAK2 PARD3B PARG PARK7 PARP1 PARP4 PCNA PCNP PDAP1 PDCL3 PEA15 PFDN1 PFDN2 PFN2 PGGT1B PHACTR2 PHAX PHF3 PHPT1 PHYH PIK3R1 PLCB2 PLEKHM3 PLG POFUT2 POLDIP3 POLR2M POLR3F POTEF PPBP PPCS PPP1R11 PPP1R12B PRAM1 PRKRIP1 PROS1 PRPF19 PRPF40A PRRC2A PRRC2C PSMA3 PSMB7 PSMD10 PSMD9 PSME1 PSME3IP1 PTGR1 PTMA PTPN18 PTPN6 PTPRC PXN PYGL PYM1 QPRT RAB6B RABEP1 RACK1 RAD21 RAN RAPH1 RASSF2 RBBP5 RBM17 RCC1 RCOR3 RCSD1 RECQL REEP1 RGS19 RGS3 RIF1 RILPL1 RIMOC1 RIOX2 RIPK1 RMDN3 RNASE4 RNF114 RNF169 RNF20 RNF40 RO60 ROCK1 ROCK2 RPA1 RPA2 RRBP1 RRM1 RSBN1L RTN4 S100A10 S100A11 SAMD9L SARNP SAXO6 SCAF4 SCIN SCP2 SDSL SEMA6D SEPTIN4 SERF2 SERPINA7 SERPINB6 SERPINB8 SERPINF1 SF3A1 SF3A3 SF3B2 SF3B4 SGCB SGTA SHTN1 SKP1 SLC4A2 SLTM SMARCA4 SMARCE1 SMC3 SMNDC1 SMPX SNCG SNRPB2 SNRPC SNRPD2 SNRPG SNRPN SNX5 SNX6 SPAG7 SPEN SREK1 SRP19 SRP72 SRP9 SSB ST13 STAM STAM2 STAMBP STEAP3 STIP1 STK10 STRAP SUGP1 SUMO2 SUPT5H SWAP70 SYNCRIP TAB1 TBCA TBL1XR1 TCEA1 TCEAL4 TCOF1 TFG THOC1 THOC2 THYN1 TLN1 TMEM245 TMOD3 TMSB4X TNRC6B TOM1L2 TOP2B TOR1AIP2 TPBG TPPP TPR TRMT6 TSLIG2 TSLIG3B TSNAX TST TTC1 TTR TUBA8 TUBGCP4 TUT7 TWF1 TXLNA TXN UBE2F UBFD1 UBQLN4 UBXN7 UCHL1 UGDH UROS USP54 USP8 UTRN VCAM1 VIRMA VPS37B VPS4B WASHC2A WASHC2C WBP11 WBP4 WDR1 WDR44 WDR53 WNK1 YTHDF3 YWHAB YWHAE YWHAG YWHAH ZC3H15 ZFP91 ZFYVE16 ZMAT2

Column: ALZ-21-e14375-s007.xlsx-Modules_AD-M10_Protein_folding
Genes (195): A2M ACAA2 ACAT1 ACTN4 ACY1 ADAP1 AGO1 AHCYL1 AHSA1 AK2 AKR1A1 ALDH9A1 ALDOC ALYREF AP1M1 ARHGDIA ARID1A ARL3 ARPC5 ARPP19 ATP6V1E1 C1R C1orf53 CACYBP CAPN2 CARHSP1 CARS1 CCT2 CCT5 CCT7 CCT8 CCZ1B CDADC1 CETN2 CHORDC1 CMPK1 CNOT11 COPS2 COPS5 COX7A1 COX7B CRYL1 CTSZ CUL1 CUL2 CUL3 DAB2 DCTN2 DDB1 DDR1 DDX1 DFFA DHX29 DIP2B DNMT1 DPYSL3 DRG1 DYNLL1 ECHDC1 EEF1G EFHD1 EFNB1 EHHADH EIF3C EIF3D EML3 ENSA ETF1 ETFA ETFB FCHO2 FERMT2 FN3K FTO GARS1 GDI1 GDI2 GGA1 GGCT GNB1L GPALPP1 GPD1L GPI GPX4 GRB2 GSPT1 GUCY1A1 HNRNPL HSD17B4 HSP90AB1 HSPA4 HSPH1 IRGQ JMJD7 JPT2 KATNAL1 LDHB LTA4H LYAR LZTFL1 MAGI1 MEMO1 MTA2 MTCL1 MTM1 MTMR12 MVB12B NAA10 NAA50 NDE1 NDRG1 NENF NFIA NFIB NHLRC2 NPLOC4 NXT1 OGA OLA1 OTUD7B PDCD6IP PDE12 PHYHIPL PICALM PIK3CB PIN4 PLCL1 PPA1 PPA2 PREP PSMA2 PSMA4 PSMA6 PTPN12 PTPRZ1 PUDP RANGAP1 RBBP9 RGS10 RIOX1 RNF25 RPS10 RPS12 RTCB SAFB SARS1 SCO2 SCRN3 SEC14L2 SEMA4B SERPINC1 SERPINI1 SGTB SH3BGR SH3KBP1 SHMT1 SLC25A5 SNAPIN SNX1 SORD SOS1 STMN2 TAF4 TARS1 TATDN1 TBCE TCP1 THUMPD1 TKFC TKT TPMT TPT1 TRAFD1 TRIAP1 TRIM2 TRIR TSLIG3A TTL TXNDC17 TXNRD1 UAP1 UBE2M UBE2R2 UEVLD UMPS URI1 VAT1 VBP1 VCP XRN2 YARS1 YKT6 ZC2HC1A ZFAND5 ZNF207

Column: ALZ-21-e14375-s007.xlsx-Modules_AD-M11_Metabolism
Genes (344): AAMDC ABRAXAS2 ACADM ACAT2 ACIN1 ACLY ACYP1 ADA ADH5 ADO ADSL AGO3 AHCY AIF1 AKR1B1 AKR7A2 ALDH16A1 ALDH1A1 ALDOA ALDOB ALKBH4 AMPD3 AMPH AMT ANLN ANXA6 AP1S2 APEX1 APIP APOA2 APOL1 APRT ARMH3 ARPC2 ARR3 ASCC1 ASL ATG4C ATOX1 B2M BABAM2 BACC1 BAG1 BAG6 BCAN BCAS1 BDH2 BID BIN2 BKGD BLOC1S2 BLVRA BPNT1 BTF3L4 C12orf57 C15orf40 C5 C6 CA2 CAB39 CAB39L CAT CBR1 CBR4 CCDC124 CCDC25 CCT6A CDH2 CDKN1B CDV3 CFB CFL2 CHM CHMP1B CLIC4 CLN5 CMAS CMBL CNBP CNDP2 CNTNAP4 CORO1B COTL1 CPNE2 CPNE3 CPQ CSTB CTNNB1 CTSH CTSL CYB5R2 CYRIA CYRIB CYTH1 DCPH1 DCTD DCTN6 DDAH1 DECR1 DHRS11 DNASE2 DOCK5 DPM1 DR1 DUSP3 ECI2 EDF1 EIF3K EIF4E ELMO1 ENOPH1 ENPP6 EPB41L2 ERMN ESD EXOSC9 FABP5 FABP6 FAH FAIM FAM107B FBP2 FCGBP FGA FKBP4 FLNB FLNC FNTA FPGT FTH1 FUCA2 GAB1 GABARAP GABARAPL2 GCLC GFUS GGACT GGPS1 GHDC GIMAP1 GLOD4 GMPR2 GNPDA1 GNPDA2 GPD1 GSTM3 GSTO1 GSTP1 HADH HAGH HBA1 HBB HDDC2 HEBP1 HERC4 HGS HMGB1 HNMT HP HSP90AA1 HSPA8 HTATIP2 IAH1 IDH1 IDI1 IDUA IQGAP1 ITGAL ITGB2 ITIH3 KIAA0930 KLK6 KYAT1 L3HYPDH LAP3 LHPP LIMS2 LIPE LSM4 LSM7 LYRM7 LZIC MAPK1 MAPRE1 MAT2A MBD2 MCTS1 MDH1 MEGF8 METTL26 MIF4GD MMRN2 MOB1B MORF4L2 MOSPD2 MOXD1 MPI MSRB3 MTAP MTMR10 MTURN NAA25 NAE1 NAGA NANS NCDN NDUFA8 NEFH NEFM NHEJ1 NIF3L1 NIT2 NLN NPEPL1 NT5DC1 NUDT15 NUDT5 NUTF2 OSBPL1A PADI2 PAFAH1B1 PAICS PAPSS1 PDIA4 PEBP1 PFDN6 PFN1 PGAM2 PGD PGK2 PGM1 PGM2 PHGDH PIP4K2A PIR PKM PLEK PLEKHF2 PLS1 PLXDC2 PMP2 PNPO PPAT PPIB PPIF PPIH PPP1R2 PPP1R37 PPP2R2A PRCP PRDX1 PRDX6 PRMT1 PRTFDC1 PRXL2B PSAT1 PSIP1 PSMA7 PSME4 PTER PTGDS PTS PUF60 PXK QDPR QTRT1 RAB21 RAB29 RAB7A RAB8A RAD23B RANGRF RBKS RBP4 RBP7 RCC2 RDX REXO2 RMDN1 RNF13 RPIA RPL36A RPS21 RPS27A RPS7 RWDD1 S100A1 S100A16 SBDS SCPEP1 SCRN1 SELENBP1 SEMA7A SEPTIN10 SEPTIN2 SERGEF SERPINB1 SERPINB9 SERPIND1 SERPINF2 SERPING1 SETD7 SH3BGRL SIPA1 SNRPA SNRPA1 SNRPD1 SOD1 SPP1 SRP14 STMN1 SULT4A1 TAGLN2 TALDO1 TAX1BP3 THBS1 TIGAR TIPRL TMA7 TMEM38A TMLHE TPI1 TPK1 TPPP3 TSPAN8 TXLNG TYW5 U2AF2 UBE2K UBE2L3 UBE2O UBE2V2 UBE2Z UFM1 UNC5B USP14 VCAN VPS9D1 VWC2L WARS1 WBP2 WDR45B XPNPEP1 XRCC4
